Paper: PMC9807519
Gene lists read by software from the paper's tables and supplementary files (Rummagene). Names were converted to human gene symbols, whatever the organism studied; row order is not kept.

Column: CAS-114-152-s001.docx-1-Primer
Caption: Table S3  Click here for additional data file
Genes (13): TBP GAPDH ACTB IGFBP4 IGFBP1 GUSB IGFBP6 HMGA2 IGFBP5 IGFBP3 CDKN1B HPRT1 B2M

Column: CAS-114-152-s001.docx-2-Primer
Caption: Table S3  Click here for additional data file
Genes (6): MT-ATP6 MT-CYB MT-ATP8 MT-ND6 MT-ND1 MT-CO1
